Paper: PMC10761544
Gene lists read by software from the paper's tables and supplementary files (Rummagene). Names were converted to human gene symbols, whatever the organism studied; row order is not kept.

Column: 204_2023_Article_3627.nxml--Gene_name
Caption: genes were upregulated in the ME8 module: MACF1 (q = 1.27E−20), YWHAH (q = **5**)  GO (biological process) and KEGG pathway over representation analysis of ME8 module and list of involved genes in wild-type and IL-1b KO mice exposed to acrylamide at 0, 12.5, 25 mg/kg for 28 days by oral gavage0MACF1YWHAHMT2RPS27ARPL18PTPRN2RPS20KLC2RPS2EEF1A2N-R5S113N-R5S111N-R5S121
Genes (8): NDUFB8, PSMB3, SLC39A3, NDUFA12, DUSP1, MT-ND3, PSMB6, MT-ATP8

Column: 204_2023_Article_3627.nxml--Gene
Genes (9): RPS20, YWHAH, RPL18, MACF1, EEF1A2, RPS2, KLC2, PTPRN2, RPS27A
